Paper: PMC12595641 (part 3 of 3)
Gene lists read by software from the paper's tables and supplementary files (Rummagene). Names were converted to human gene symbols, whatever the organism studied; row order is not kept.

Column: 12967_2025_7291_MOESM1_ESM.xlsx-Supplementary_Data_4-Supplementary_Data_4_Identification_of_angiogenesis-related_genes_using_SRGA
Genes (877): AADACL3, AAGAB, AAMDC, AARSD1, ABCA1, ABCF1, ABCF2, ABHD3, ABHD5, ABRAXAS1, ABTB3, ACD, ACOX3, ACTBL2, ACTN2, ADAM12, ADAM22, ADCY7, ADGRB3, ADGRE3, ADPRS, AGPS, AHR, ALG5, ALOX12B, ALPK2, AMT, AMTN, ANAPC4, ANK2, ANKEF1, ANKRD18B, ANKRD35, ANKZF1, AP3S2, APCS, APOBEC3H, APOBEC4, APOM, APPL2, APRT, ARAP1, ARF3, ARHGAP44, ARL13B, ARL14EP, ARPP21, ARSF, ASTN2, ATF2, ATF5, ATP5MJ, ATP6V1G1, ATPAF2, ATXN3L, AZIN1, BACH1, BAD, BANF2, BAZ2A, BBIP1, BCLAF1, BDH1, BEND3, BET1L, BMP3, BOD1L1, BOLL, BPIFB6, BRD3, BTBD18, BTNL3, BZW1, C19orf73, C1QTNF3, C1RL, C20orf141, C22orf15, C4orf51, C8orf33, CACNG4, CADM4, CALHM2, CAPRIN1, CAPS2, CAPZA2, CASP9, CBARP, CBX1, CBY1, CCDC83, CCM2L, CCNDBP1, CCR7, CCSER1, CD14, CD163, CD177, CD209, CD300E, CDC40, CDH19, CDH5, CDK1, CDNF, CDSN, CEACAM5, CELF2, CEMIP2, CEP112, CEP135, CERCAM, CERS2, CERS6, CFAP100, CFB, CFHR5, CGA, CHAD, CHRND, CIMIP2A, CLDN25, CLEC12A, CLEC4D, CLEC6A, CLIC4, CLMP, CLSTN2, CLTB, CMSS1, CMTM8, CNGA4, CNIH3, CNNM1, CNTNAP2, COA1, COG5, COL21A1, COLGALT2, COMT, COMTD1, COX11, COX15, CPAMD8, CRB2, CSGALNACT1, CSMD3, CST1, CST11, CSTB, CTBS, CTC1, CTNNB1, CTNNBIP1, CUL2, CYLC1, CYP26B1, CYP39A1, CYP4F11, CYP4F22, CYP7B1, DBNL, DCLK2, DCP2, DDO, DDX3X, DDX60L, DENND10, DENND2A, DGLUCY, DHRS4, DIS3L, DISC1, DLGAP5, DLST, DLX6, DNAI4, DNAJA3, DNAJC25, DNAJC4, DNMT3B, DOCK1, DOCK4, DPP3, DPPA5, DPYSL4, DRC1, DSC2, DSN1, DUSP10, DUSP14, DUSP23, DUSP26, DYNC2I1, E2F4, ECI1, ECT2, EDEM1, EDN2, EFCAB11, EFCAB12, EHBP1, EIF3M, EIF4A3, EIF4B, EIF4EBP2, ELAC2, ELK1, ELOC, EME1, EPB41L1, ERICH4, ERLEC1, ETNPPL, EXOC3L2, EXOSC2, EXOSC7, EXTL1, FAAH, FAM110D, FAM149A, FAM168B, FAM181B, FAM89B, FAP, FAR1, FASTKD4, FBXL2, FBXL6, FBXO3, FCGR2B, FEN1, FERMT3, FGF18, FGF5, FGL1, FHL2, FITM1, FLNB, FLNC, FLRT1, FOXD4L5, FOXF1, FOXG1, FOXO3, FOXO6, FRMD7, FZD10, FZR1, GABRD, GALNT11, GAS7, GAST, GATA1, GCSAML, GDA, GET4, GGA1, GGA3, GH2, GIMAP6, GIN1, GIPC2, GLB1L, GLT8D1, GMEB1, GPATCH4, GPC4, GPM6A, GPR142, GPR153, GPR21, GPR3, GPR65, GPS1, GPX3, GRID2IP, GRIK1, GRIK2, GRIN2C, GRIN2D, GRIP2, GSTO2, GTF2A1, GUCA1A, H1-5, H2BW2, HAL, HAS1, HAS2, HCAR2, HEATR4, HGD, HHLA2, HLA-A, HLA-B, HLA-DQB2, HOXB13, HS3ST1, HSFX1, HSPA4L, HSPBP1, HSPG2, HTR1E, IAPP, ICA1L, ID2, IER5L, IFNA13, IGF2R, IGFBP6, IGSF6, IL10RB, IL13, IL1RAPL1, IL20RB, IL2RA, IL4I1, IL5, IL7, ILK, IMMP1L, IMPDH1, INHBB, INMT, INO80, INPP5A, INS-IGF2, INTS3, INTS8, IPO9, IQCJ, IRAK2, IRF4, IRF5, IRX5, ISL1, ITGA2B, ITGA3, ITPA, ITSN2, JAZF1, JMJD4, KCND2, KCNH3, KHK, KIAA0753, KIAA1614, KIF27, KIRREL2, KLHDC7B, KLHL29, KLHL31, KLHL33, KLHL34, KLHL35, KLHL5, KLRF2, KRT16, KRT28, KRT39, KRT4, KRT81, KRTAP10-9, KRTAP16-1, L2HGDH, LAGE3, LAMB3, LARP1, LAS1L, LAYN, LCE1A, LCMT2, LDAF1, LDHA, LDHAL6B, LDLRAD4, LHX3, LHX8, LILRA4, LIMS2, LIN7C, LMLN, LPCAT4, LRFN4, LRP6, LRRC53, LRRC8E, LRRIQ1, LRRN1, LRTM2, LSAMP, LYPD6B, LYRM2, LYZL4, MAD2L2, MAFK, MAGEA10, MAML2, MAP3K14, MAP4K3, MAPK14, MAPK15, MARCKS, MARVELD3, MASP2, MBD2, MBOAT7, MCC, MCM3, MED1, MED13L, MED28, MEGF8, MEPCE, MESP2, METTL2B, METTL4, MFSD12, MFSD8, MIIP, MIMS2, MINDY1, MIOX, MKKS, MLANA, MLN, MMP9, MOB2, MON2, MPI, MRAS, MRFAP1L1, MRGPRX4, MRPL4, MRPL54, MRPS17, MRPS6, MRTFA, MRTO4, MSANTD3, MSRB3, MT1B, MT1F, MT2A, MTCL3, MTIF2, MTMR8, MUC3A, MYBL1, MYCT1, MYO1B, MYO9B, NACC1, NAMPT, NARF, NCR3LG1, NDUFA10, NDUFS2, NDUFS3, NECAB3, NEURL1, NEXMIF, NFKBIA, NHERF2, NKD1, NKPD1, NKX3-1, NLRP12, NLRP5, NME1-NME2, NMNAT2, NOX3, NPIPA3, NPIPB15, NPIPB4, NPIPB9, NPM2, NPPA, NPW, NR4A2, NRN1L, NT5C2, NTN3, ODC1, ODF4, OLA1, OOEP, OPRD1, OR10G7, OR13G1, OR1F1, OR1M1, OR2A5, OR2T3, OR2T6, OR3A3, OR4K1, OR4N5, OR52K1, OR6Y1, OR8A1, OR8K5, OR9A2, OR9Q2, OTOL1, OTUD6A, OXA1L, OXCT1, PABPC1L2B, PALM2AKAP2, PALS1, PANK2, PANX3, PARD6B, PARP11, PARP4, PATE3, PBX2, PCDHAC1, PCDHGB3, PCED1A, PCNP, PDCL3, PDE6H, PDLIM1, PER3, PFKFB3, PGCKA1, PHACTR3, PHC3, PHETA2, PHF1, PHF19, PI4K2B, PIAS4, PIGR, PIH1D2, PITHD1, PITPNM2, PITX2, PLA2G2F, PLA2G4D, PLEKHA5, PLEKHB1, PLEKHM2, PLK1, PLK4, PLPPR3, PLPPR4, PLXNA2, PNMA1, PNO1, PNPLA3, PNPLA5, POLI, POLR2B, POLR3C, POP7, PPARG, PPAT, PPIC, PPP1CC, PPP1R12C, PPP1R14B, PPP1R17, PPP1R9A, PPP2R2C, PPWD1, PRAMEF1, PRAP1, PRH1, PRPH2, PRR21, PRSS27, PRSS57, PRX, PSMC3, PSME3IP1, PTAFR, PTPN11, PTPN21, PTPN6, PTPN7, PTRH2, PTS, PUM1, PUSL1, RAB25, RAB40A, RAB4A, RAD18, RAD51C, RAET1G, RALY, RALYL, RAP1B, RBAK-RBAKDN, RBBP4, RBM26, RBM27, RBM8A, RC3H1, RCHY1, RCOR2, REG1A, RELCH, RERGL, RFTN2, RFX8, RGS6, RHBDF1, RHOC, RIMOC1, RIPPLY2, RLN3, RNF10, RNF103, RNF2, RNF34, RNF6, ROBO2, RPL22L1, RPL3, RPN1, RPS4Y2, RPS6KA1, RRAGD, RRP1B, RTF1, RWDD1, RXFP3, RYR2, S100A10, S100A4, SACK1F, SART3, SASH3, SAYSD1, SBK3, SCAF1, SCAMP3, SCAPER, SCFD2, SCGB1C1, SCGB1D1, SDHAF4, SEC11A, SEMA4A, SERPINA10, SERTAD1, SF3A1, SGSH, SGTB, SH3TC1, SHANK2, SHF, SHLD2, SHOX2, SIK2, SIPA1L2, SKIC3, SKIL, SLAMF6, SLC10A3, SLC17A2, SLC19A1, SLC1A3, SLC22A6, SLC25A13, SLC25A27, SLC25A44, SLC25A45, SLC26A8, SLC28A2, SLC2A1, SLC31A1, SLC34A1, SLC35B1, SLC35H1, SLC37A1, SLC37A3, SLC46A3, SLC67A2, SLC7A6OS, SLCO1B1, SLFNL1, SMIM10, SMR3B, SNCA, SNTA1, SNX11, SNX2, SP5, SPACA4, SPAG16, SPAG4, SPAG6, SPANXD, SPATA31H1, SPATA4, SPDYA, SPEM2, SPINK9, SPMIP6, SPOCK1, SPON1, SPRR2G, SREK1IP1, SRM, SRPK3, SSC4D, SSH1, SSX2IP, ST8SIA3, STARD5, STK10, STRIP2, STX7, STXBP1, SULT1C2, SUPT20H, SYF2, SYMPK, SYNCRIP, SYNPO2L, SYT1, SYT6, TAPBPL, TARBP1, TAS2R50, TBC1D22A, TBX15, TCAP, TCERG1, TCF25, TCP11, TDRKH, TEAD1, TECTA, TENM1, TENT5A, TEX29, THAP7, THG1L, THNSL2, THSD7A, TIA1, TIMM29, TKT, TLE5, TLL2, TMEM14B, TMEM17, TMEM174, TMEM182, TMEM191B, TMEM219, TMEM229A, TMEM31, TMEM33, TMEM38A, TMEM69, TMEM81, TMSB4X, TNFAIP3, TNFAIP8, TNMD, TNP1, TOMM40L, TPD52L1, TPP2, TPPP3, TRA2B, TRAF3, TRAPPC2L, TRAPPC6A, TREML2, TRIM3, TRIM59, TRIM64B, TRIML1, TRMT9B, TRPC4, TRPC7, TRPM6, TRPV2, TSFM, TSPYL2, TSPYL4, TSSK6, TTBK2, TTC3, TTC36, TUBA8, TUBB4B, TYW2, UACA, UBE2D3, UBQLN1, UBR2, UBTFL1, UBXN4, UFSP2, UNCX, UPB1, UQCRQ, USB1, USP14, USP21, USP3, VAMP3, VAMP4, VMA21, VPS13C, VPS26A, VWA7, WASHC4, WDR55, WFDC6, WFIKKN2, WNT3, WNT9B, WTAP, XKR6, XKRX, XPOT, XRCC2, YAE1, YARS2, YBEY, YPEL5, YTHDF3, YWHAQ, ZBED8L, ZBTB14, ZFP41, ZFR2, ZNF106, ZNF181, ZNF185, ZNF200, ZNF208, ZNF229, ZNF28, ZNF285, ZNF358, ZNF423, ZNF440, ZNF462, ZNF516, ZNF529, ZNF534, ZNF546, ZNF554, ZNF563, ZNF565, ZNF576, ZNF623, ZNF655, ZNF665, ZNF704, ZNF708, ZNF746, ZNF761, ZNF764, ZNF765, ZNF8, ZNF81, ZNF816, ZNF836, ZNF84, ZNF891, ZNF98, ZNG1E, ZPR1, ZSWIM7

Column: 12967_2025_7291_MOESM1_ESM.xlsx-Supplementary_Data_6-Unnamed_2
Genes (123): ADGRE5, APP, AREG, BDNF, BMP2, BMP4, BTLA, C3, CCL11, CCL15, CCL28, CCL3, CCL4, CCL5, CD22, CD40LG, CD46, CD80, CD86, CD99, CDH1, CDH2, CDH5, CNTN2, COL1A1, CSF1, CSF2, CSF3, CXCL12, CXCL3, EFNA1, EFNA2, EFNA4, EFNA5, EFNB1, EFNB2, EFNB3, EGF, F11R, FASLG, FCER2, FGF1, FGF10, FGF2, FGF4, FGF5, FGF7, FGF8, FGF9, FLT3LG, FN1, GAS6, GDF15, GDNF, GH1, GP1BA, GRN, HGF, HLA-A, HLA-C, HLA-E, HLA-F, IFNG, IGF1, IL13, IL15, IL1A, IL1B, IL2, IL34, IL6, IL7, INHBA, ITGB2, JAG1, KITLG, KLK3, L1CAM, LAMA3, LAMB3, LAMC2, LGALS9, LIF, LTA, MDK, MIF, MPZL1, MSTN, NAMPT, NECTIN2, NECTIN3, NGF, NPPC, NRG1, NTF3, OCLN, OSM, PDGFA, PDGFB, PDGFC, PGF, PRL, PRSS3, PSAP, SEMA3B, SEMA3C, SEMA4D, SEMA4G, SEMA6A, TGFA, TGFB1, TGFB2, TGFB3, THBS1, THY1, TNFSF10, TNFSF13B, TNFSF14, VEGFA, VEGFB, VEGFC, VTN, WNT3A

Column: 12967_2025_7291_MOESM1_ESM.xlsx-Supplementary_Data_6-Unnamed_3
Genes (91): ACKR3, ALK, AXL, CCR1, CCR3, CCR5, CD28, CD40, CD44, CD47, CD55, CD74, CD8A, CD99, CDH1, CDH2, CDH5, CNTN2, CR2, CSF1R, CSF3R, CTLA4, CXCR2, EGFR, EPHA1, EPHA2, EPHA3, EPHA4, EPHA7, EPHB2, EPHB4, ERBB3, ERBB4, F2R, FAS, FGFR1, FGFR2, FGFR3, FGFR4, FLT1, FLT3, FLT4, GHR, GPR37, ICAM1, IGF1R, IL13RA1, IL13RA2, IL1R2, INSR, JAG1, KDR, KIR2DL3, KIT, KLRC1, KLRG1, L1CAM, LRP1, LTBR, MET, MPZL1, NECTIN2, NGFR, NOTCH1, NOTCH3, NPR2, NTRK1, NTRK2, NTRK3, NUCLEOLIN, OCLN, PARD3, PDGFRA, PDGFRB, PLXNA2, PLXNB1, PLXNB2, PRLR, PTPRC, PVR, SDC2, SORT1, TGFBR2, TIGIT, TNFRSF10A, TNFRSF13B, TNFRSF13C, TNFRSF14, TNFRSF17, TNFRSF1A, VCAM1

Column: 12967_2025_7291_MOESM1_ESM.xlsx-Supplementary_Data_6-Unnamed_8
Genes (52): ADGRE5, APP, BTLA, CD22, CD40, CD46, CD80, CD86, CD99, CDH1, CDH5, CHDH, CRYGC, CSF3, EGF, F11R, FASLG, FCER2, FLT3, FN1, GDNF, GP1BA, GRN, HGF, IGF1, IL1A, IL2, IL4, IL6, ITGB2, KIT, L1CAM, LIFR, LTA, MIF, MPZ, MSTN, NAMPT, NGF, NPR2, OCLN, OSM, PRL, PSAP, SEMA3F, THBS1, THY1, TNFSF10, TNFSF13B, TNFSF14, VEGFA, VTN
